Paper: PMC11065702
Source: Rummagene, which extracts columns of genes from supplementary tables. Genes are given as human symbols even where the study used another organism, and not in the table's order.

Column: 41590_2024_1804_MOESM3_ESM.xlsx-Supplementary_Table_6-Pathway
Genes (29): ADGRE5, ALCAM, APP, CD22, CD226, CD40, CD86, CRYGC, ENTPD1, F11R, FCER2, FN1, GRN, IL16, IL1A, ITGB2, LCK, MIF, MPZ, PECAM1, PROS1, PTPRC, PTPRM, SELPLG, SEMA3F, THBS1, THY1, TIGIT, TNFSF14
